Paper: PMC8427509
Gene lists read by software from the paper's tables and supplementary files (Rummagene). Names were converted to human gene symbols, whatever the organism studied; row order is not kept.

Column: Table_4.XLSX-Sheet1-Symbol
Caption: Survival analysis of signatures containing different genes. Due to too many combinations, each signature chooses the three combinations with the smallest average p-value  Click here for additional data file
Genes (9): AADAC, COL1A2, COL5A2, COL8A1, CTHRC1, FNDC1, MAMDC2, MAOA, SERPINE1

Column: Table_1.DOCX-0-Gene_Symbol
Caption: a total of 44 DEGs were identified as the intersection of the three datasets (**Supplementary Table 1**)  44 DEGs along with p-value and log2 fold change in the four datasets  Click here for additional data file
Genes (5): COL5A2, CTHRC1, DPT, ECT2, LRFN4

Column: Table_2.XLSX-Sheet1-symbol
Caption: ECM–receptor interaction was one of the most enriched gene sets in the GSE15459 dataset (**Supplementary Table 2**)  Significantly enriched signal pathway in patients with high-risk compared with patients with low-risk in GSE15459  Click here for additional data file
Genes (43): ALDH6A1, APLP1, APOC1, ASPM, ATP4B, BGN, CCKBR, CDH3, CGNL1, CLDN1, COL5A2, CTHRC1, DPT, DRD5, ECT2, ENC1, ESM1, ESRRG, ETV4, FNDC5, HOXC9, IGF2BP3, KCNJ13, KRT17, LIFR, LRFN4, MMP11, PLA2G1B, SALL4, SH3GL2, SIGLEC11, SLC2A12, SNX10, SPON2, SPP1, SUCLG2, SULF1, SYT4, TIMP1, TMT1A, TNFRSF11B, TPX2, TTYH3
